Source: Rummagene, which extracts columns of genes from supplementary tables. Genes are given as human symbols even where the study used another organism, and not in the table's order.

Genes (17): PSMD1, RPS13, RPS15, RPS16, RPS17, RPS18, RPS19, RPS20, RPS21, RPS23, RPS24, RPS25, RPS26, RPS27, RPS28, RPS29, RPS5
Column: ADD-111-1536-s001.docx-0-Ovid_AMED; ADD-111-1536-s001.docx-0-Ovid_Embase
Caption: Supporting info item  Click here for additional data file

Paper: PMC5025720
